Paper: PMC9585723
Source: Rummagene, which extracts columns of genes from supplementary tables. Genes are given as human symbols even where the study used another organism, and not in the table's order.

Column: 40364_2022_Article_423.nxml--Unnamed_0
Caption: analysis, 8 genes were obviously in association with OS in the training set (Table **1**)  Univariate and multivariate analyses of overall survival for differentially expressed genes (DEGs) in chronic lymphocytic leukemia (CLL) patientsGenesAGFG2NCK1TEKT3IL3RASIT1HTN3INIPTCF7L1
Genes (8): AGFG2, HTN3, IL3RA, INIP, NCK1, SIT1, TCF7L1, TEKT3

Column: 40364_2022_423_MOESM5_ESM.docx-0-mRNAs_up-regulation
Caption: China synthesized all of the primers. Relevant primer sequences are shown in Supplementary table S**9**  Additional file 5: Table S1. The top 10 up-regulation and down-regulation differentially expressed mRNAs (DEmRNAs) between chronic lymphocytic leukemia (CLL) patients and normal B cells. Table S2. The top 10 up-regulation and down-regulation differentially expressed microRNAs (DEmiRNAs) between CLL patients and normal B cells. Table S3. The top 10 up-regulation and down-regulation differentially expressed long noncoding RNAs (DElncRNAs) between CLL patients and normal B cells. Table S4. The top 10 up-regulation and down-regulation differentially expressed circular RNAs (DEcircRNAs) between CLL patients and normal B cells. Table S5. The top 10 up-regulation and down-regulation DEmRNAs between CLL cells and normal B cells. Table S6. The top 10 up-regulation and down-regulation DEmiRNAs between CLL cells and normal B cells. Table S7. The top 10 up-regulation and down-regulation DElncRNAs between CLL cells and normal B cells. Table S8. The top 10 up-regulation and down-regulation DEcircRNAs between CLL cells and normal B cells. Table S9. Primer sequences of the genes tested by qRT-PCR
Genes (10): ADRB1, AGFG2, IL3RA, OR2I1, OR5AS1, PCDH7, SELENOS, SLC30A10, TCF7L1, ZNF502

Column: 40364_2022_423_MOESM5_ESM.docx-4-mRNAs_up-regulation
Genes (10): C9orf85, CYP3A4, FOXL2NB, HSPA4L, NHP2, TAF11L6, TAF11L9, TMIGD2, XYLT2, ZNF713

Column: 40364_2022_423_MOESM5_ESM.docx-4-mRNAs_down-regulation
Genes (10): ANKRD10, CCDC69, COX7C, DCK, OFD1, RPL27A, SFSWAP, TMED10, TRIM25, UBXN4
